Paper: PMC4318168
Gene lists read by software from the paper's tables and supplementary files (Rummagene). Names were converted to human gene symbols, whatever the organism studied; row order is not kept.

Column: main.nxml--Gene
Caption: **Table 2**  Mean and standard deviation of height at age 8 (in cm) for each SNPHMGA2ZBTB38GDF5LOC387103/C6orf173EFEMP1SCMH1ADAMTSL3DYMHMGA1/C6orf106
Genes (7): ADAMTSL3 DYM EFEMP1 GDF5 HMGA2 SCMH1 ZBTB38
